Paper: PMC7578249
Source: Rummagene, which extracts columns of genes from supplementary tables. Genes are given as human symbols even where the study used another organism, and not in the table's order.

Column: fimmu-11-02013.nxml--Key_targets
Caption: their persistent activation leads to chronic liver inflammation, hepatic damage, and subsequently organ failure. **Table 1**  Critical innate immune targets for therapeuticsCXCR1/CXCR2NGALMERTKHLA-DRsCD163CD163NKG2DTRAILKCTD9
Genes (6): CD163, KCTD9, KLRK1, LCN2, MERTK, TNFSF10
